Paper: PMC3711694
Source: Rummagene, which extracts columns of genes from supplementary tables. Genes are given as human symbols even where the study used another organism, and not in the table's order.

Column: v1.xml-Table_2-Splicing_factor_gene
Genes (14): SRSF1, SRSF6, SRSF10, PTBP2, SRSF3, SRSF5, PTBP1, SRSF11, SRSF4, SRSF9, PTBP3, SRSF2, SRSF8, SRSF7
